Paper: PMC6491599
Gene lists read by software from the paper's tables and supplementary files (Rummagene). Names were converted to human gene symbols, whatever the organism studied; row order is not kept.

Column: 41467_2019_10017_MOESM8_ESM.xlsx-PYGMY-Gene_name
Caption: and participating in glycolysis and fatty-acid metabolism was observed (Supplementary Fig. 26, Supplementary data **5**)  Supplementary Data 5
Genes (346): ABCA5 ABCD2 ABLIM1 ACD ACSS3 ACTR3 ACTR8 ADAM18 ADH1A ADH1B ADH1C ADH5 ADH6 ADRA1A AGTPBP1 AKAP8 AKAP8L AKTIP ALS2CL ANXA11 APP ARFGEF1 ARFGEF3 ARSG ARSK ASTN2 ATP2B2 ATP5PO BLTP1 BRCA1 BRD4 BTNL2 C10orf105 C16orf86 C1QTNF7 C20orf202 C8A CACHD1 CACNA1D CAMK1D CAMK4 CAMKMT CAP2 CAPN14 CARMIL2 CCDC14 CCDC172 CCT3 CD247 CD2AP CDH13 CDH23 CENPE CFAP43 CFAP61 CFAP69 CHDH CHL1 CHURC1 CLEC5A CLIC1 CNIH4 CNOT4 COA6 CRABP1 CRNN CSMD1 CSN1S1 CSN2 CSPP1 CTCF CYRIA CYRIB DCBLD2 DCDC2 DNAJA4 DOCK2 EDEM2 EEPD1 EFCAB7 EHD3 ELOVL5 ENKD1 ENTPD3 ESCO2 EXTL3 EYA2 EYA4 FAM107B FAM114A2 FAM237B FAM8A1 FBXL19 FLG2 FRA10AC1 FRMD4A FSCB FYB2 GADL1 GALNT14 GALNTL6 GAS2L3 GFOD2 GGNBP2 GLMP GPR150 GPR18 GRM5 GSTO1 GTSF1 H2BC1 HEBP2 HECTD1 HERC2 HIPK3 HLA-DRA HMCN1 HSD17B12 HSD3B7 HTN1 HTN3 HYDIN IDO1 IDO2 IFI35 IL17RB IL9 ISM1 ITGA5 KCTD10 KRT222 KRT24 KRT25 KRT31 KRT33A KRT33B KRT75 KRT82 KRT84 KRTAP11-1 KRTAP9-2 KRTAP9-3 KRTAP9-4 KRTAP9-6 KRTAP9-7 KRTAP9-8 KRTAP9-9 LEPR LPCAT4 LRIG2 LRRC4C MAP2 MAP2K6 METAP2 MFAP3 MFAP3L MGST3 MLIP MMP17 MRPL32 MS4A8 MSR1 MSRA MTBP MTSS1 MTTP MYO19 MYO3A NBR1 NCKAP1L NCKAP5 NDUFB9 NELL1 NF1 NHP2 NKX2-3 NR1H4 NSA2 NUP153 NUP205 OR10A7 OR10P1 OR11G2 OR11H1 OR11H12 OR11H2 OR4Q3 OR5AC2 OR5H1 OR5H14 OR5H15 OR5H2 OR5H6 OR7E24 OR7G1 OR7G2 OR8B4 OR8B8 OR8S1 OR9A4 OR9K2 ORAI3 PAK5 PARD6A PARD6G PBK PDC PDE6C PDZRN4 PGM1 PIGW PIRT PLAC9 PLB1 PNLIPRP3 POU2F1 PPFIA2 PPFIBP1 PPP1CB PREX2 PROP1 PRPF18 PRSS37 PRSS50 PRSS53 PRTFDC1 PSIP1 PSMF1 PTPN4 PTPRM PTPRZ1 RAD21L1 RASGRF2 RAVER2 RBL2 RFESD RHBG RND2 RNF139 ROPN1 ROPN1B RPL27 RUNDC1 SAMD12 SCGN SEC13 SETD1A SFSWAP SGCD SIRPD SKIC8 SLAIN2 SLC17A1 SLC17A4 SLC17A5 SLC25A28 SLC25A48 SLC35F3 SMARCE1 SMCO2 SMG5 SMIM10L1 SMIM15 SNAPC3 SNTB1 SOWAHC SPATA9 SPDL1 SPDYA SPIDR SPOCK1 SPTB SPTLC1 SRD5A3 SSBP1 ST3GAL6 ST8SIA6 STAB2 STATH STIM2 STOM STX1B STX4 STXBP5L SULT1B1 SYPL1 TAC1 TARBP1 TAS2R19 TAS2R20 TAS2R3 TAS2R30 TAS2R31 TAS2R4 TAS2R42 TAS2R43 TAS2R46 TAS2R50 TASP1 TATDN1 TC2N THSD7B TMCO1 TMEM106A TMEM132D TMEM132E TMEM14C TMEM177 TMEM79 TMIE TMPRSS11E TMPRSS11F TRHDE TRIM42 TRMT10A TRMT61B TRPC4AP TSACC TTLL7 UBAC2 UBE2NL UGGT2 UGT1A3 UGT1A4 UGT1A5 USP34 USP40 VAT1 VIM VSIR WDR26 WDR43 WEE2 WIPI1 YTHDC1 ZNF181 ZNF302 ZNF354A ZNF354B ZNF383 ZNF568 ZNF599 ZNF646 ZNF668 ZNF793 ZNHIT3

Column: 41467_2019_10017_MOESM8_ESM.xlsx-GHOST-Gene_name
Caption: and participating in glycolysis and fatty-acid metabolism was observed (Supplementary Fig. 26, Supplementary data **5**)  Supplementary Data 5
Genes (91): ABCC5 ACACB ACAD11 ACER2 ACKR4 ALKBH2 AP2M1 B4GALT5 BACH1 C2orf42 CAMKV CASS4 CBR1 CD86 CDHR4 CFAP126 DENND4C DHFR DHFR2 DNAJC13 DVL3 EIF2B5 ENPP3 EPC2 FAM209A FAM209B FBRSL1 GCNT7 GOLGA4 H1-7 ILDR1 INKA1 IP6K1 JAK2 LIMD1 MACROD2 MED23 MOB1B MPZ MTREX NGF NKIRAS1 NPHP3 OR10AD1 P2RX2 PCP4L1 PCYOX1 PLPP1 POLE POR PPP1CB PTGIS PTPRD RALGAPB REDIC1 RHBDD2 RNPC3 ROCK2 RPL22L1 RPS6 RTF2 SACM1L SDHC SGPP1 SLC15A2 SLC16A1 SLC2A13 SLC66A3 SPDYA SPRR1A SPRR1B STRADB STYXL1 TAB2 TEF TIA1 TMEM120A TNP1 TRAIP TRAK2 TRMT61B UBA5 UBA7 UBE2E1 UNG USP30 USP34 WDR43 ZC3H12D ZC3H13 ZC3H7B
